Paper: PMC3292339
Gene lists read by software from the paper's tables and supplementary files (Rummagene). Names were converted to human gene symbols, whatever the organism studied; row order is not kept.

Column: 1624.nxml--Genes_SNPs_alleles; 1624.nxml--Gene_SNP_allele
Genes (7): GC CYP27B1 CYP24A1 CYP27A1 DHCR7 VDR CYP2R1
